Paper: PMC4251850 (part 1 of 5)
Source: Rummagene, which extracts columns of genes from supplementary tables. Genes are given as human symbols even where the study used another organism, and not in the table's order.

Column: 12953_2014_50_MOESM2_ESM.xlsx-2_data_compilation-GS_Paca
Genes (862): AARS1, ABHD10, ACAT2, ACLY, ACOT2, ACOT7, ACP1, ACTB, ACTBL2, ACTG1, ACTL6A, ACTN1, ACTR1A, ACTR2, ACTR3, ACYP1, ADAM10, ADAM17, ADAM9, ADGRG6, ADH5, ADPRS, ADSL, AHSA1, AIMP1, AIMP2, AIP, AK1, AK2, AKR1A1, AKR1C3, ALDH1A3, ALDH3A1, ANG, ANGPTL4, ANP32A, ANP32B, ANP32E, AP1B1, AP1S1, APEX1, API5, APLP2, APOC1, APOH, APP, AREG, ARHGDIA, ARHGDIB, ARPC1B, ARPC2, ARPC3, ARPC5, ARPC5L, ASAH1, ASNS, ATIC, ATP5F1B, ATP6AP1, ATRN, ATXN10, B2M, B3GALT6, B3GAT3, B3GNT2, B3GNT3, B4GALT1, BANF1, BAX, BCCIP, BID, BKGD, BLVRB, BMP1, BOLA2, BPNT1, BPNT2, BTD, BTF3, BTF3L4, BUB3, BZW2, C11orf68, C1QBP, C1R, CA2, CAB39, CACHD1, CACYBP, CADM4, CALB2, CALU, CANT1, CANX, CAPG, CAPN1, CAPNS1, CAPS, CAPZA1, CAPZA2, CARS1, CBX1, CBX3, CBX5, CCN1, CCN2, CCS, CCT2, CCT3, CCT4, CCT5, CCT6A, CCT7, CCT8, CD44, CDC37, CDH1, CDH3, CDK3, CDK6, CDON, CDV3, CELSR1, CFAP20, CFD, CFH, CFL2, CFP, CHID1, CHORDC1, CHST11, CHST14, CIAO1, CKB, CLDN6, CLIC3, CLN5, CLSTN1, CLSTN3, CLTC, CLU, CMPK1, CNBP, CNDP2, CNOT12, CNPY2, COCH, COL12A1, COL18A1, COLGALT1, COMT, COPA, COPB2, COPE, COPG1, COPS2, COPS3, COPS4, COPS5, COPS8, COPZ1, CORO1C, COTL1, CPOX, CRABP2, CRIM1, CRK, CRKL, CRYZ, CS, CSE1L, CSRP1, CSTB, CTHRC1, CTSB, CTSD, CTSH, CTSL, CTSV, CXCL1, CXCL3, CYCS, CYFIP1, CYRIB, CYSRT1, DAG1, DARS1, DBI, DBN1, DCBLD1, DCPS, DCTD, DDAH1, DDAH2, DDB1, DDR1, DDT, DDX39A, DDX6, DENR, DERA, DET1, DFFA, DHFR, DHPS, DKK1, DNAH6, DNAJA1, DNAJB11, DNAJC9, DNPEP, DPP3, DPYSL2, DRG1, DSC2, DSTN, DTD1, DUSP23, DUSP3, DYNC1H1, DYNLL1, ECH1, ECI1, EDF1, EEF1A1, EEF1B2, EEF1D, EEF1E1, EEF1G, EFHD2, EFNA5, EIF1AY, EIF2A, EIF2S1, EIF2S3, EIF3B, EIF3E, EIF3F, EIF3G, EIF3I, EIF3J, EIF3K, EIF3L, EIF3M, EIF4A1, EIF4A2, EIF4A3, EIF4H, EIF5, EIF5A, EIF5A2, EIF6, ELAVL1, ELOC, ENO3, ENOPH1, ENTPD6, EP300, EPCAM, EPHA1, EPRS1, ERH, ERO1A, ERP29, ERP44, ESD, ETF1, EXOSC2, EXOSC5, EXOSC7, EXT1, EXT2, EZR, F11, F7, FAH, FAHD1, FAM20C, FASTKD4, FDPS, FEN1, FGD6, FGFRL1, FH, FKBP1A, FKBP2, FKBP3, FLNA, FLNB, FNTA, FRAS1, FREM2, FSCN1, FUCA1, FUCA2, FUT3, FUT8, G3BP1, GAA, GABARAPL2, GALC, GALNT1, GALNT10, GALNT2, GALNT7, GANAB, GART, GAS6, GBA1, GCLC, GCLM, GCNT1, GDF15, GDI1, GET3, GFUS, GGCT, GLB1, GLCE, GLG1, GLO1, GLOD4, GLRX3, GM2A, GMPS, GNAI2, GNPNAT1, GNPTG, GOLM1, GPC4, GPI, GPR78, GRN, GRPEL1, GSS, GSTT1, HAPLN3, HARS1, HAT1, HBA2, HBB, HDGF, HIKESHI, HINT1, HLA-A, HLA-B, HLA-C, HLA-DRB1, HLA-DRB5, HMBS, HMGA1, HMGB1, HMGB2, HMGB3, HMGCS1, HNRNPA1, HNRNPA2B1, HNRNPAB, HNRNPC, HNRNPD, HNRNPF, HNRNPH1, HNRNPK, HNRNPL, HNRNPR, HS3ST1, HSP90AA1, HSP90B1, HSPA1L, HSPA8, HSPE1, HSPG2, HSPH1, HTRA1, HUWE1, HYAL1, IDI1, IDS, IFI30, IGF2, IGF2R, IGFBP1, IGFBP3, IGFBP4, IGFBP6, IL18, IL1RAP, ILF2, ILF3, IMPA1, INPP1, INS, IPO7, IPO9, IQGAP1, ISG15, ISOC1, ISYNA1, ITGA6, ITGB4, ITM2B, JAG1, KARS1, KLK10, KLK11, KLK5, KLK8, KPNA2, KPNA4, KYAT3, LACTB2, LAMA3, LAMB3, LAMC2, LAMP1, LASP1, LCN2, LDLR, LFNG, LIF, LIPA, LMAN2, LMNA, LMNB1, LMNB2, LNPEP, LOXL4, LRIG2, LSM12, LSM2, LTA4H, LTBP1, LTBP2, LTBP3, LY6E, LY75, LYAR, LYPLA1, LYPLA2, MAB21L4, MAN1A1, MAN1B1, MAN2A1, MAN2B2, MANF, MAPK1, MAPRE1, MAT2B, MATN2, MATN3, MBTPS1, MCM6, MDH1, MDH2, MEGF8, MESD, METAP2, METRNL, MFAP5, MGAT1, MGAT5, MIA, MICA, MIF, MILR1, MINPP1, MIX23, MMRN2, MRTO4, MSLN, MSN, MST1R, MTAP, MTHFD1, MTHFS, MTPN, MUC16, MVD, MYDGF, MYG1, MYH9, MYL6B, MYO18A, MYO18B, NAA10, NAA15, NACA, NAGA, NAMPT, NANS, NAP1L1, NAPRT, NARS1, NASP, NAXE, NDST1, NECTIN4, NEO1, NIBAN2, NID1, NIT2, NOMO1, NOTCH1, NPC2, NPM1, NRP1, NSFL1C, NT5C2, NT5DC1, NT5E, NTN4, NUCB1, NUCB2, NUCLEOLIN, NUDC, NUDCD1, NUDCD2, NUDT1, NUDT2, NUDT21, NUDT3, NUDT5, NUP210, NUP37, NUTF2, NXN, OLA1, OSBP, OSMR, OSTF1, OTUB1, OVCA2, PA2G4, PABPC1, PACSIN2, PAFAH1B1, PAICS, PAK2, PAM, PCBP1, PCBP2, PCDH20, PCDH7, PCDH9, PCDHB2, PCID2, PCMT1, PCOLCE2, PCSK5, PCSK9, PDAP1, PDCD10, PDGFA, PDGFB, PDIA3, PDIA4, PDIA6, PDXK, PDZD11, PEBP1, PEDS1-UBE2V1, PEPD, PFDN2, PGD, PGK1, PGLS, PGM1, PGM2, PGP, PIN1, PIN4, PIR, PITPNB, PKM, PLA2G15, PLAU, PLAUR, PLEC, PLIN3, PLOD1, PLOD3, PLPBP, PLS1, PLS3, PLXND1, PMS2, PNPO, POC1B, POLR2H, POTEE, PPA1, PPIA, PPIC, PPIL3, PPP1R7, PPP2CA, PPP2R1A, PPP2R2B, PPP3CA, PPP5C, PPP6C, PPP6R3, PPT1, PRDX1, PRDX3, PRDX5, PRDX6, PRKACA, PRKACB, PRKAR1A, PRKCSH, PRMT1, PRNP, PROCR, PRPF19, PRRT1, PRSS22, PRSS23, PSAP, PSMA1, PSMB8, PSMC2, PSMC3, PSMC5, PSMC6, PSMD1, PSMD10, PSMD11, PSMD12, PSMD13, PSMD14, PSMD3, PSMD6, PSMD7, PSME1, PSME2, PSME3, PSPH, PTGES3, PTPA, PTPRF, PTPRJ, PTPRK, PURA, PYGB, PYGM, QDPR, QNG1, QSOX1, RAB2A, RAB2B, RACK1, RAD23A, RAD23B, RAN, RARRES1, RARS1, RBBP4, RBBP7, RBM3, RBM8A, RBMX, RCC2, RCN1, REXO2, RHOC, RIDA, RNASE4, RNASET2, RNH1, RNPC3, RNPEP, RO60, RPE, RPIA, RPL10A, RPL22, RPL24, RPL35A, RPL5, RPLP0, RPRD1B, RPS10, RPS11, RPS12, RPS13, RPS15A, RPS19, RPS21, RPS23, RPS28, RPS5, RPS7, RPS8, RPSA, RPTN, RTEL1, RUVBL1, RUVBL2, S100A11, S100A13, S100A4, SCG2, SDCBP, SDF4, SEC13, SEC14L2, SEC22B, SEMA3A, SEMA3C, SEMA4B, SEMA4D, SEPHS1, SEPTIN11, SERBP1, SERPINB5, SERPINB6, SERPINB9, SERPINE1, SERPINE2, SERPINH1, SERPINI1, SET, SEZ6L2, SF3B3, SF3B5, SF3B6, SFN, SH3BGRL, SH3BGRL3, SIAE, SKIC8, SKP1, SLC2A1, SLC3A2, SLITRK4, SLPI, SMC3, SMS, SND1, SNRNP200, SNRPD3, SNRPF, SNX20, SOD1, SORD, SORT1, SPINT1, SPINT2, SPTAN1, SPTBN1, SRM, SRP14, SRP9, SRPX2, SRSF3, SRSF7, SSB, SSBP1, ST13, STAT3, STIP1, STMN1, STRAP, SUB1, SUMF1, SUMF2, SUPT16H, SYK, SYNCRIP, TAF9, TAGLN2, TARS1, TARS3, TATDN1, TAX1BP3, TBCA, TBCB, TBL1XR1, TCEA1, TCP1, TGFB1, TGFB2, TGFBI, TGFBR3, TGM2, THBS1, THOP1, TIGAR, TIMP1, TIMP2, TINAGL1, TKFC, TMED10, TMOD3, TMPO, TNFRSF21, TNFRSF6B, TNPO1, TOR1AIP2, TOR1B, TPI1, TPM3, TPP1, TPP2, TPT1, TRIM25, TRIM28, TTLL3, TUBA1B, TUBA1C, TUBA4A, TUBAL3, TUBB, TUBB4B, TWF1, TWSG1, TXN, TXNDC17, TXNDC5, TXNL1, UAP1, UBA1, UBC, UBE2D2, UBE2I, UBE2N, UBE2V2, UBFD1, UBR4, UBXN1, UCHL3, UGGT1, UGP2, ULBP2, UROD, USP14, USP5, USP9X, UXS1, VAT1, VBP1, VEGFA, VPS26A, VPS29, VPS35, VTA1, VWA1, WARS1, WDR1, WDR12, WDR5, WDR77, XPO1, XPOT, XRCC5, XRCC6, YARS1, YBX1, YWHAB, YWHAG, ZYX

Column: 12953_2014_50_MOESM2_ESM.xlsx-2_data_compilation-Paca_versus_Vesiclpedia_human_protGS__download_20062013
Genes (941): A2M, A2ML1, AARS1, ABCC1, ABI1, ACAT2, ACLY, ACOT7, ACP1, ACSL4, ACTA1, ACTB, ACTBL2, ACTG1, ACTL6A, ACTN1, ACTN4, ACTR1A, ACTR2, ACTR3, ACTR3B, ADAM10, ADAM9, ADH5, ADSL, ADSS2, AGRN, AHCY, AHSA1, AK1, AK2, AKAP9, AKR1A1, ALCAM, ALDH1A3, ALDH3B1, ALDOA, ALDOC, ALPP, ANG, ANGPTL4, ANP32B, ANXA1, ANXA11, ANXA2, ANXA3, ANXA5, AP1B1, AP1S1, APEH, APEX1, APLP2, APOA1, APOA2, APOD, APOH, APP, ARF1, ARF3, ARF4, ARF5, ARHGAP1, ARHGDIA, ARHGDIB, ARPC1B, ARPC2, ARPC3, ARPC5, ARPC5L, ARRDC1, ASAH1, ASNS, ATIC, ATP1A1, ATP1B1, ATP2B1, ATP2B4, ATP5F1B, ATP6AP1, ATP6AP2, ATRN, AXL, AZGP1, B2M, B3GAT3, B4GALT1, BAIAP2, BAX, BCAM, BKGD, BLMH, BLVRB, BSG, BUB3, C11orf52, C1QBP, C1R, C3, CA2, CAB39, CACYBP, CAD, CALB2, CALM3, CALML3, CALR, CALU, CAND1, CANX, CAPG, CAPN1, CAPNS1, CAPS, CAPZA1, CAPZA2, CARS1, CASP14, CAV1, CCN1, CCT2, CCT3, CCT4, CCT5, CCT6A, CCT7, CCT8, CD151, CD44, CD46, CD55, CD59, CD63, CD81, CD82, CD9, CD99, CDC37, CDC42, CDCP1, CDH1, CDSN, CFAP20, CFB, CFD, CFH, CFI, CFL1, CFL2, CFTR, CHID1, CHMP1A, CHMP1B, CHMP2A, CHMP4B, CHST14, CIB1, CIT, CKB, CLDN1, CLDN3, CLDN4, CLEC11A, CLIC1, CLIC3, CLIC4, CLSTN1, CLTC, CLU, CMPK1, CNDP2, CNN2, CNOT12, CNP, COL12A1, COL18A1, COL3A1, COL6A1, COLGALT1, COMT, COPA, COPB2, COPS3, COPS4, COPS8, CORO1C, COTL1, CPNE3, CPNE5, CPNE8, CRABP2, CRK, CRMP1, CRYZ, CS, CSE1L, CSF1, CSRP1, CST3, CST4, CST6, CSTB, CTNNA1, CTNNB1, CTNND1, CTSA, CTSB, CTSC, CTSD, CTSL, CTSZ, CXADR, CYCS, CYFIP1, CYRIB, CYSRT1, DAG1, DARS1, DBI, DCD, DDAH1, DDAH2, DDB1, DDR1, DDT, DDX6, DERA, DHX15, DIP2B, DKK1, DLG1, DNAJA1, DNAJB11, DNPEP, DPP3, DPYSL2, DSC2, DSG1, DSG2, DSP, DSTN, DUT, DYNC1H1, DYNLL1, ECE1, ECH1, EEF1A1, EEF1A2, EEF1B2, EEF1D, EEF1E1, EEF1G, EEF2, EFNB1, EGFR, EHD1, EHD2, EHD3, EHD4, EIF2S1, EIF2S3, EIF3B, EIF3E, EIF3I, EIF4A1, EIF4A2, EIF4A3, EIF4H, EIF5A, EIF6, ELAVL1, ELMO1, ELOC, EMB, ENO1, ENO3, EPCAM, EPHA2, EPHB2, EPRS1, ERAP1, ERBB4, ERO1A, ERP29, ESD, EXT1, EXT2, EZR, F11, F11R, F3, F7, FABP5, FAH, FAM20C, FASN, FAT1, FDPS, FEN1, FGD6, FGFRL1, FH, FHL2, FKBP1A, FKBP4, FLG, FLG2, FLNA, FLNB, FSCN1, FTH1, FTL, FUCA1, FUCA2, FURIN, FUT3, FUT8, GAA, GALNT2, GANAB, GAPDH, GART, GAS6, GCLC, GDF15, GDI1, GDI2, GET3, GFUS, GGCT, GIPC1, GLB1, GLG1, GLO1, GLRX3, GLUD1, GM2A, GNAI2, GNAI3, GNAS, GNB1, GNB2, GNG12, GNG5, GNPDA1, GNPNAT1, GNPTG, GNS, GOLGA7, GOT1, GOT2, GPC1, GPC4, GPI, GPRC5A, GRB2, GRHPR, GRN, GSN, GSR, GSS, GSTO1, GSTP1, H2AC4, H2AZ2, H2BC13, H2BC21, H3-4, H3C14, H4C4, HAPLN3, HBA2, HBB, HEXA, HEXB, HINT1, HLA-A, HLA-B, HLA-C, HLA-DQB1, HLA-DRA, HLA-DRB1, HLA-DRB5, HMGA1, HMGB1, HNRNPA1, HNRNPA2B1, HNRNPAB, HNRNPC, HNRNPD, HNRNPF, HNRNPH1, HNRNPK, HNRNPL, HNRNPR, HP, HPRT1, HPX, HRNR, HSP90AA1, HSP90AB1, HSP90B1, HSPA1A, HSPA1L, HSPA4, HSPA5, HSPA8, HSPB1, HSPD1, HSPE1, HSPG2, HSPH1, HTRA1, HUWE1, HYOU1, IDH1, IDI1, IFI30, IFITM2, IGF2R, IGFBP3, IGFBP4, IGFBP6, IGSF8, IL1RAP, ILF2, ILF3, ILK, IMPA1, IPO5, IPO7, IQGAP1, ITGA2, ITGA3, ITGA6, ITGAV, ITGB1, ITGB4, ITGB5, ITM2B, JUP, KLK5, KLK6, KPNB1, KRAS, LACRT, LACTB2, LAMA3, LAMA5, LAMB1, LAMB2, LAMB3, LAMC1, LAMC2, LAMP1, LAMP2, LAP3, LASP1, LCN1, LCN2, LDHA, LDLR, LFNG, LGALS1, LGALS3, LGALS3BP, LGMN, LIF, LIN7C, LMAN1, LMAN2, LMNA, LMNB1, LNPEP, LOXL4, LPAR1, LRG1, LRP2, LRP6, LSR, LTA4H, LTBP1, LTBP2, LTBP3, LTF, LY75, LYAR, LYN, LYPLA2, LYZ, MAB21L4, MAN1A1, MAN2A1, MAP4K4, MAPK1, MARCKS, MARCKSL1, MAT2A, MDH1, MDH2, ME1, MEAK7, MEGF8, METRNL, MGAT1, MICA, MIF, MINPP1, MMP14, MMRN2, MOGS, MPZL1, MPZL2, MSLN, MSN, MTAP, MTHFD1, MTPN, MUC1, MUC16, MVB12A, MVP, MYADM, MYDGF, MYH9, MYL6B, MYO18A, MYO1C, MYOF, NAA50, NACA, NAGLU, NAMPT, NAP1L1, NAPRT, NARS1, NCKAP1, NCSTN, NECTIN2, NEU1, NIBAN2, NID1, NIT2, NME1, NOMO1, NOTCH1, NPEPPS, NPM1, NRAS, NRP1, NT5E, NUCB1, NUCB2, NUCLEOLIN, NUDC, NUDT5, NUTF2, OLA1, OSTF1, OTUB1, P4HB, PA2G4, PABPC1, PACSIN2, PACSIN3, PAFAH1B1, PAFAH1B2, PAICS, PAM, PARK7, PARP4, PCBP1, PCBP2, PCMT1, PCSK9, PDCD10, PDCD6, PDCD6IP, PDGFA, PDIA3, PDIA4, PDIA6, PDXK, PEBP1, PEDS1-UBE2V1, PEPD, PFAS, PFN1, PFN2, PGAM1, PGAM2, PGD, PGK1, PGLS, PGM1, PGM2, PIP, PKM, PKP1, PKP3, PLAU, PLAUR, PLEC, PLOD1, PLOD3, PLP2, PLS1, PLS3, PLSCR1, PLXNA1, PLXNB2, PLXND1, PNP, PODXL, PPA1, PPIA, PPIB, PPME1, PPP1CC, PPP1R7, PPP2CA, PPP2R1A, PPT1, PRCP, PRDX1, PRDX2, PRDX3, PRDX4, PRDX5, PRDX6, PRKACA, PRKACB, PRKCSH, PRKDC, PRMT1, PRNP, PROCR, PROM2, PRSS22, PRSS23, PRSS3, PSAP, PSMA1, PSMA2, PSMA3, PSMA4, PSMA5, PSMA6, PSMA7, PSMB1, PSMB10, PSMB2, PSMB3, PSMB4, PSMB5, PSMB6, PSMB7, PSMB8, PSMB9, PSMC1, PSMC2, PSMC5, PSMC6, PSMD1, PSMD10, PSMD11, PSMD12, PSMD13, PSMD14, PSMD2, PSMD3, PSMD6, PSMD7, PSME1, PSME2, PSME3, PTGES3, PTGFRN, PTPRF, PTPRJ, PTPRK, PTTG1IP, PTX3, PYGB, QDPR, QSOX1, RAB10, RAB11B, RAB14, RAB1A, RAB1B, RAB25, RAB2A, RAB34, RAB35, RAB5A, RAB5B, RAB5C, RAB7A, RAB8A, RAC1, RAC2, RACK1, RALA, RALB, RAN, RAP1B, RAP2B, RAP2C, RARRES1, RARS1, RBM3, RBM8A, RBMX, RCC2, RDX, RHOA, RHOC, RHOF, RIDA, RNH1, RNPEP, RP2, RPL10A, RPL11, RPL12, RPL22, RPL23, RPL24, RPL28, RPL30, RPL35A, RPL4, RPL5, RPL7, RPLP0, RPLP1, RPLP2, RPN1, RPS10, RPS11, RPS13, RPS14, RPS15A, RPS16, RPS18, RPS19, RPS21, RPS28, RPS3, RPS3A, RPS5, RPS7, RPS8, RPSA, RRAS, RSU1, RUVBL1, RUVBL2, S100A11, S100A13, S100A14, S100A16, S100A4, S100A6, S100A8, S100A9, SAA4, SCARB1, SCGB2A1, SCRIB, SDC1, SDC4, SDCBP, SDCBP2, SDF4, SEC13, SEC22B, SEC23A, SEMA7A, SEPTIN11, SERBP1, SERINC5, SERPINA5, SERPINB1, SERPINB12, SERPINB3, SERPINB6, SERPINB9, SERPINE1, SERPINE2, SERPINH1, SET, SFN, SFT2D2, SH3BGRL, SH3BGRL3, SIAE, SLC16A1, SLC16A3, SLC1A4, SLC1A5, SLC29A1, SLC2A1, SLC38A1, SLC38A2, SLC39A14, SLC3A2, SLC44A1, SLC44A2, SLC5A6, SLC7A5, SLPI, SMC3, SNAP23, SND1, SNRPD3, SNX18, SNX33, SOD1, SOD3, SORD, SORL1, SORT1, SPTAN1, SPTBN1, SRC, SRGN, SRI, SRM, SRPX2, SSBP1, ST13, ST14, STIP1, STMN1, STX4, STXBP3, SUB1, SUMF2, SUSD2, SYK, SYNCRIP, TACSTD2, TAGLN2, TALDO1, TARS1, TAX1BP3, TBCA, TCP1, TFRC, TGFB1, TGFB2, TGFBI, TGFBR3, TGM2, TGM3, THBD, THBS1, TIMP1, TIMP2, TINAGL1, TKFC, TKT, TLN1, TM4SF1, TMBIM1, TMED10, TOLLIP, TOR1B, TPI1, TPM3, TPM4, TPP1, TPP2, TRIP10, TSG101, TSN, TSPAN1, TSPAN14, TSPAN15, TSPAN3, TSPAN4, TSPAN6, TTLL3, TTYH3, TUBA1B, TUBA1C, TUBA4A, TUBB, TUBB2B, TUBB6, TXN, TXNDC17, TXNDC5, TXNRD1, UBA1, UBA52, UBC, UBE2D2, UBE2N, UBE2V2, UBXN1, UGP2, ULBP2, USP14, USP5, USP9X, UXS1, VAMP8, VASN, VASP, VAT1, VBP1, VCAN, VCL, VCP, VEGFA, VPS13C, VPS26A, VPS28, VPS35, VPS37B, VPS4B, VTA1, VTN, VWA1, WARS1, WASF2, WDR1, XPNPEP1, XPO1, XRCC5, XRCC6, YBX1, YES1, YWHAB, YWHAE, YWHAG, YWHAH, YWHAQ, YWHAZ

Column: 12953_2014_50_MOESM2_ESM.xlsx-2_data_compilation-Paca_versus_EXOCARTA_GS_DOWNLOAD_20062014; 12953_2014_50_MOESM2_ESM.xlsx-3_Paca44_data_VP_EC-Paca_versus_Vesiclpedia_human_protGS__download_20062013
Genes (809): A2M, A2ML1, AARS1, ABCC1, ABI1, ACAT2, ACLY, ACOT7, ACP1, ACSL4, ACTA1, ACTB, ACTBL2, ACTG1, ACTL6A, ACTN1, ACTN4, ACTR1A, ACTR2, ACTR3, ACTR3B, ADAM10, ADAM9, ADH5, ADSL, AGRN, AHCY, AHSA1, AK1, AK2, AKAP9, AKR1A1, ALCAM, ALDH3B1, ALDOA, ALDOC, ALPP, ANG, ANGPTL4, ANP32B, ANXA1, ANXA11, ANXA2, ANXA3, ANXA5, AP1S1, APEH, APLP2, APOA1, APOA2, APOD, APP, ARF1, ARF3, ARF4, ARF5, ARHGAP1, ARHGDIA, ARHGDIB, ARPC1B, ARPC2, ARPC3, ARPC5, ARPC5L, ARRDC1, ASAH1, ASNS, ATIC, ATP1A1, ATP1B1, ATP2B1, ATP2B4, ATP5F1B, ATP6AP1, ATP6AP2, ATRN, AXL, AZGP1, B2M, B3GAT3, B4GALT1, BAIAP2, BAX, BCAM, BKGD, BLMH, BLVRB, BSG, BUB3, C11orf52, C1R, C3, CA2, CAB39, CACYBP, CAD, CALM3, CALML3, CALR, CALU, CAND1, CANX, CAPG, CAPN1, CAPNS1, CAPS, CAPZA1, CAPZA2, CASP14, CAV1, CCT2, CCT3, CCT4, CCT5, CCT6A, CCT7, CCT8, CD151, CD44, CD46, CD55, CD59, CD63, CD81, CD82, CD9, CDC37, CDC42, CDH1, CFAP20, CFB, CFD, CFH, CFI, CFL1, CFL2, CFTR, CHID1, CHMP1A, CHMP1B, CHMP2A, CHMP4B, CHST14, CIB1, CKB, CLDN1, CLDN3, CLDN4, CLEC11A, CLIC1, CLIC3, CLIC4, CLSTN1, CLTC, CLU, CMPK1, CNDP2, CNOT12, CNP, COL12A1, COL18A1, COL3A1, COL6A1, COLGALT1, COMT, COPA, COPB2, COPS3, COPS4, COPS8, CORO1C, COTL1, CPNE3, CPNE5, CPNE8, CRABP2, CRK, CRYZ, CS, CSE1L, CSF1, CSRP1, CST3, CST4, CSTB, CTNNA1, CTNNB1, CTNND1, CTSA, CTSB, CTSC, CTSD, CYFIP1, CYRIB, CYSRT1, DAG1, DARS1, DBI, DCD, DDAH1, DDAH2, DDB1, DDR1, DDT, DERA, DIP2B, DKK1, DLG1, DNAJA1, DNPEP, DPP3, DPYSL2, DSC2, DSG2, DSP, DSTN, DUT, DYNC1H1, ECE1, ECH1, EEF1A1, EEF1A2, EEF1D, EEF1E1, EEF1G, EEF2, EFNB1, EGFR, EHD1, EHD2, EHD3, EHD4, EIF2S1, EIF2S3, EIF3B, EIF3E, EIF3I, EIF4A1, EIF4A2, EIF4A3, EIF4H, EIF5A, EIF6, ELOC, ENO1, ENO3, EPCAM, EPHA2, EPHB2, EPRS1, ERAP1, ERO1A, ESD, EXT2, EZR, F11, F11R, F3, F7, FAH, FAM20C, FASN, FAT1, FDPS, FEN1, FGFRL1, FH, FKBP1A, FKBP4, FLG2, FLNA, FLNB, FSCN1, FTH1, FTL, FUCA1, FUCA2, FURIN, FUT3, FUT8, GAA, GANAB, GAPDH, GART, GAS6, GDF15, GDI1, GDI2, GET3, GFUS, GGCT, GIPC1, GLB1, GLG1, GLO1, GLUD1, GM2A, GNAI2, GNAI3, GNAS, GNB1, GNB2, GNG12, GNG5, GNPDA1, GNPTG, GOLGA7, GOT1, GOT2, GPC1, GPC4, GPI, GPRC5A, GRB2, GRHPR, GRN, GSN, GSR, GSS, GSTO1, GSTP1, H2AC4, H2AZ2, H2BC13, H2BC21, H3-4, H3C14, H4C4, HAPLN3, HBA2, HBB, HINT1, HLA-A, HLA-B, HLA-C, HLA-DQB1, HLA-DRA, HLA-DRB1, HLA-DRB5, HNRNPA1, HNRNPA2B1, HNRNPC, HNRNPF, HNRNPK, HNRNPL, HP, HPRT1, HPX, HRNR, HSP90AA1, HSP90AB1, HSP90B1, HSPA1A, HSPA1L, HSPA4, HSPA5, HSPA8, HSPB1, HSPD1, HSPE1, HSPG2, HSPH1, HTRA1, HUWE1, HYOU1, IDH1, IFITM2, IGF2R, IGFBP3, IGFBP4, IGFBP6, IGSF8, IL1RAP, IPO5, IQGAP1, ITGA2, ITGA3, ITGA6, ITGAV, ITGB1, ITGB4, ITGB5, ITM2B, JUP, KPNB1, KRAS, LACRT, LAMA3, LAMA5, LAMB1, LAMB2, LAMB3, LAMC1, LAMC2, LAMP1, LAMP2, LAP3, LCN1, LCN2, LDHA, LFNG, LGALS1, LGALS3, LGALS3BP, LIF, LIN7C, LMAN1, LMAN2, LMNA, LOXL4, LRG1, LRP2, LRP6, LSR, LTA4H, LTBP1, LTBP2, LTBP3, LTF, LY75, LYAR, LYPLA2, LYZ, MAN1A1, MAN2A1, MAP4K4, MARCKS, MARCKSL1, MDH1, MDH2, ME1, MEGF8, METRNL, MGAT1, MICA, MIF, MMRN2, MPZL1, MPZL2, MSN, MTAP, MTHFD1, MUC1, MUC16, MVB12A, MVP, MYADM, MYH9, MYL6B, MYO1C, NACA, NAGLU, NAMPT, NAPRT, NARS1, NCKAP1, NCSTN, NEU1, NIBAN2, NID1, NIT2, NME1, NOMO1, NOTCH1, NPEPPS, NPM1, NRAS, NRP1, NT5E, NUCB1, NUCB2, NUCLEOLIN, NUDT5, NUTF2, OLA1, OTUB1, P4HB, PA2G4, PACSIN2, PACSIN3, PAFAH1B1, PAFAH1B2, PAICS, PAM, PARK7, PARP4, PCBP1, PCSK9, PDCD10, PDCD6, PDCD6IP, PDGFA, PDIA3, PDIA4, PDIA6, PDXK, PEBP1, PEDS1-UBE2V1, PEPD, PFAS, PFN1, PFN2, PGAM1, PGAM2, PGD, PGK1, PGLS, PGM1, PIP, PKM, PKP3, PLAU, PLEC, PLOD1, PLOD3, PLP2, PLS1, PLSCR1, PLXNA1, PLXNB2, PODXL, PPA1, PPIA, PPIB, PPME1, PPP1CC, PPP1R7, PPP2CA, PPP2R1A, PRCP, PRDX1, PRDX2, PRDX3, PRDX4, PRDX5, PRDX6, PRKCSH, PRKDC, PRNP, PROM2, PRSS23, PSAP, PSMA1, PSMA2, PSMA3, PSMA4, PSMA5, PSMA6, PSMA7, PSMB1, PSMB10, PSMB2, PSMB3, PSMB4, PSMB5, PSMB6, PSMB7, PSMB8, PSMB9, PSMC2, PSMC5, PSMC6, PSMD11, PSMD12, PSMD13, PSMD14, PSMD2, PSMD3, PSMD6, PSMD7, PSME1, PSME2, PSME3, PTGFRN, PTPRF, PTPRJ, PTPRK, PTTG1IP, PTX3, PYGB, QDPR, QSOX1, RAB10, RAB11B, RAB14, RAB1A, RAB1B, RAB25, RAB2A, RAB34, RAB35, RAB5A, RAB5B, RAB5C, RAB7A, RAB8A, RAC1, RAC2, RACK1, RALA, RALB, RAN, RAP1B, RAP2B, RAP2C, RARRES1, RARS1, RBM3, RCC2, RDX, RHOA, RHOC, RHOF, RIDA, RNH1, RNPEP, RP2, RPL10A, RPL11, RPL12, RPL22, RPL23, RPL24, RPL28, RPL30, RPL35A, RPL4, RPL5, RPLP0, RPLP1, RPLP2, RPN1, RPS10, RPS11, RPS13, RPS14, RPS15A, RPS16, RPS18, RPS19, RPS21, RPS28, RPS3, RPS3A, RPS5, RPS7, RPS8, RPSA, RRAS, RSU1, RUVBL1, RUVBL2, S100A11, S100A13, S100A14, S100A16, S100A4, S100A6, S100A8, S100A9, SAA4, SCARB1, SCGB2A1, SCRIB, SDC1, SDC4, SDCBP, SDCBP2, SDF4, SEC13, SERBP1, SERINC5, SERPINA5, SERPINB1, SERPINB3, SERPINB6, SERPINB9, SERPINE1, SERPINE2, SET, SFN, SFT2D2, SH3BGRL, SH3BGRL3, SIAE, SLC16A1, SLC16A3, SLC1A4, SLC1A5, SLC29A1, SLC2A1, SLC38A1, SLC38A2, SLC39A14, SLC3A2, SLC44A1, SLC44A2, SLC5A6, SLC7A5, SLPI, SMC3, SNAP23, SND1, SNX18, SNX33, SOD1, SOD3, SORD, SORL1, SORT1, SPTAN1, SPTBN1, SRC, SRGN, SRI, SRPX2, SSBP1, ST13, STIP1, STMN1, STX4, STXBP3, SUB1, SUSD2, TACSTD2, TAGLN2, TALDO1, TARS1, TAX1BP3, TBCA, TCP1, TFRC, TGFB1, TGFB2, TGFBI, TGFBR3, TGM2, TGM3, THBS1, TIMP1, TIMP2, TINAGL1, TKFC, TKT, TLN1, TMBIM1, TMED10, TOLLIP, TOR1B, TPI1, TPM3, TPM4, TPP1, TRIP10, TSG101, TSN, TSPAN1, TSPAN14, TSPAN15, TSPAN3, TSPAN4, TSPAN6, TTLL3, TTYH3, TUBA1B, TUBA1C, TUBA4A, TUBB, TUBB2B, TUBB6, TXN, TXNDC17, TXNDC5, UBA1, UBA52, UBC, UBE2N, UBE2V2, UGP2, UXS1, VAMP8, VASN, VASP, VAT1, VCAN, VCL, VCP, VPS13C, VPS28, VPS35, VPS37B, VPS4B, VTA1, VTN, VWA1, WARS1, WASF2, WDR1, XPO1, XRCC5, XRCC6, YBX1, YES1, YWHAB, YWHAE, YWHAG, YWHAH, YWHAQ, YWHAZ

Column: 12953_2014_50_MOESM2_ESM.xlsx-2_data_compilation-Panc1_Affi_or_crude_EVs_versus_Vesiclpedia_human_GS__dl_20062013
Genes (578): A2M, AARS1, ABCC1, ABCG2, ACLY, ACP1, ACSL4, ACTA2, ACTB, ACTBL2, ACTC1, ACTG1, ACTN1, ACTN4, ACTR2, ACTR3, ADAM10, AGRN, AHCY, AHNAK, AHRR, AHSG, ALCAM, ALDH1A1, ALDOA, ALDOC, ALPP, ANPEP, ANXA1, ANXA11, ANXA2, ANXA4, ANXA5, ANXA7, AP2A2, AP2M1, APEH, APLP2, APOA1, APOA2, APOD, APOE, APP, APRT, ARF1, ARF3, ARF4, ARF5, ARF6, ARFIP1, ARHGDIA, ARL3, ARL8B, ARPC4, ASNS, ATIC, ATP1A1, ATP1A2, ATP1B1, ATP2B1, ATP2B4, ATP5F1B, ATP6AP2, ATRN, B2M, BAIAP2, BASP1, BCAM, BLMH, BLVRA, BSG, C3, CAB39, CAB39L, CAD, CALM1, CALML3, CALR, CAND1, CAP1, CAPNS1, CAPZA1, CAPZB, CASP14, CAT, CAV1, CCT2, CCT3, CCT4, CCT5, CCT6A, CCT7, CCT8, CD109, CD151, CD276, CD44, CD46, CD47, CD55, CD59, CD63, CD70, CD81, CD82, CD9, CDC42, CFB, CFI, CFL1, CFL2, CHMP1A, CHMP2A, CHMP4B, CHMP5, CHMP6, CIB1, CKB, CLDN1, CLDN3, CLDN4, CLEC11A, CLIC1, CLIC4, CLSTN1, CLTC, CLU, CNP, COL18A1, COL1A1, COL3A1, COL6A1, COL6A3, COPB1, CPNE1, CPNE3, CPNE5, CPNE8, CRABP2, CRYAB, CSE1L, CSF1, CTBP2, CTSA, CTSB, CTSD, CYFIP1, CYRIB, DAG1, DBF4B, DCD, DDAH1, DDAH2, DDT, DIP2B, DIP2C, DKK1, DNAJA1, DNAJA2, DNASE1L1, DNPEP, DSP, DSTN, ECE1, ECH1, EEA1, EEF1A1, EEF1A2, EEF1G, EEF2, EGFR, EHD1, EHD4, EIF4A2, EIF5A, EIF6, ENO1, ENO3, EPB41L2, EPCAM, EPHA2, EPHB2, ESD, EZR, F11R, FAM234A, FASN, FAT1, FAT2, FAT4, FBLN1, FKBP1A, FKBP4, FLG2, FLNA, FLOT1, FLOT2, FN1, FSCN1, FTH1, FTL, G6PD, GANAB, GAPDH, GDI1, GDI2, GGH, GLG1, GLO1, GLUD1, GNA11, GNA13, GNAI2, GNAI3, GNAL, GNAS, GNB1, GNB2, GNB4, GNG12, GNG5, GNPDA1, GOLGA7, GPI, GPRC5A, GPRC5C, GSN, GSTM2, GSTM3, GSTO1, GSTP1, H1-5, H2AC13, H2AC8, H2AJ, H2AZ2, H2BC21, H2BC5, H3C14, H4C16, HAPLN3, HBA1, HBB, HLA-A, HLA-B, HLA-C, HNRNPA2B1, HNRNPK, HP, HPCAL1, HPRT1, HPX, HRAS, HRNR, HSP90AA1, HSP90AB1, HSP90B1, HSPA1A, HSPA4, HSPA5, HSPA8, HSPB1, HSPD1, HSPG2, ICAM1, IFITM3, IGF2R, IGSF8, IPO5, IQGAP1, ITGA2, ITGA3, ITGA5, ITGA6, ITGAV, ITGB1, ITGB3, ITGB5, JUP, KPNB1, KPRP, KRAS, L1CAM, LACRT, LAMA4, LAMA5, LAMB1, LAMB2, LAMC1, LAMP1, LAMP2, LAP3, LCN1, LDHA, LDHB, LGALS1, LGALS3BP, LGALS7, LIN7C, LOXL2, LRP4, LRP6, LRRC57, LSR, LTF, LYZ, MARCKS, MARCKSL1, MCAM, MDH1, MDH2, ME1, MEGF8, MFGE8, MIF, MITD1, MMP2, MPZL1, MRC2, MSN, MVP, MYADM, MYH10, MYH9, MYL6B, MYO1C, NAGLU, NAPA, NCSTN, NIBAN2, NID1, NME1, NPEPPS, NPM1, NRAS, NRP1, NT5E, NUCLEOLIN, OFD1, OLA1, P3H1, P4HB, PACSIN3, PAFAH1B2, PAICS, PARK7, PDCD10, PDCD6, PDCD6IP, PDIA3, PEBP1, PEF1, PFAS, PFN1, PFN2, PGD, PGK1, PGLYRP2, PHGDH, PI4KA, PIP, PKM, PLEKHB2, PLP2, PLSCR1, PLSCR3, PLXNA1, PLXNB2, PPA1, PPIA, PPIB, PPP1CA, PPP1CC, PPP2R1A, PRCP, PRDX1, PRDX2, PRDX4, PRDX5, PRDX6, PRR4, PRSS23, PSAP, PSMA1, PSMA2, PSMA3, PSMA4, PSMA5, PSMA6, PSMA7, PSMB1, PSMB2, PSMB3, PSMB4, PSMB5, PSMB6, PSMB7, PSMB9, PSMD11, PSMD3, PTBP1, PTK7, PTP4A2, PTPRA, PTPRJ, PTPRK, PTX3, PYGB, QSOX1, RAB10, RAB11A, RAB11B, RAB13, RAB14, RAB1A, RAB1B, RAB21, RAB22A, RAB27B, RAB2A, RAB34, RAB35, RAB5A, RAB5B, RAB5C, RAB6B, RAB7A, RAB8A, RAC1, RACK1, RALA, RALB, RAP1A, RAP1B, RAP2A, RAP2B, RAP2C, RDX, RHEB, RHOA, RHOC, RHOG, RNH1, RP2, RPL10A, RPL11, RPL12, RPL23, RPL27, RPL35A, RPLP0, RPLP1, RPS10, RPS13, RPS14, RPS16, RPS18, RPS19, RPS20, RPS25, RPS27A, RPS29, RPS3, RPS3A, RPS4X, RPS5, RRAS, RRAS2, RTN4, RUVBL1, RUVBL2, S100A10, S100A11, S100A4, S100A6, S100A8, S100A9, SAA4, SBSN, SCAMP3, SCARB1, SCRIB, SDC1, SDC4, SDCBP, SERINC1, SERINC5, SERPINB4, SERPINE1, SERPINF1, SFRP1, SFT2D2, SH3BGRL3, SLC12A7, SLC16A1, SLC16A3, SLC1A5, SLC29A1, SLC2A1, SLC38A1, SLC38A2, SLC44A1, SLC7A5, SNAP23, SOD1, SOD3, SORL1, SRI, SSBP1, STC2, STOM, STX12, STX2, STX4, STX7, STXBP3, SUB1, SUSD2, SYNE1, SYNGR2, TAGLN2, TALDO1, TBCA, TCP1, TFPI, TFRC, TGFBI, TGM3, THBS1, TIMP1, TIMP2, TKT, TLN1, TMBIM1, TOLLIP, TPBG, TPI1, TPM1, TSG101, TSN, TSPAN15, TSPAN4, TSPAN6, TTLL3, TTN, TTYH3, TUBA1B, TUBA1C, TUBB, TUBB2A, TWF2, TXN, TXNDC17, UBA1, UBE2N, UGP2, VAMP3, VAMP7, VAMP8, VAT1, VCAN, VCL, VCP, VIM, VPS13D, VPS28, VPS37B, VPS4B, VTN, VWA1, WDR1, YES1, YWHAB, YWHAE, YWHAG, YWHAH, YWHAQ, YWHAZ

Column: 12953_2014_50_MOESM2_ESM.xlsx-2_data_compilation-Panc1_Affi_or_crude_EVs_versus_EXOCARTA_GS_dl_20062014
Genes (638): A2M, AARS1, ABCC1, ABCG2, ACLY, ACP1, ACSL4, ACTA2, ACTB, ACTBL2, ACTC1, ACTG1, ACTN1, ACTN4, ACTR2, ACTR3, ADAM10, AGRN, AHCY, AHNAK, AHRR, AHSG, AKAP12, ALCAM, ALDH1A1, ALDOA, ALDOC, ALPP, ANPEP, ANXA1, ANXA11, ANXA2, ANXA4, ANXA5, ANXA7, AP2A2, AP2B1, AP2M1, AP2S1, APEH, APLP2, APOA1, APOA2, APOD, APOE, APP, APRT, ARF1, ARF3, ARF4, ARF5, ARF6, ARFIP1, ARHGDIA, ARL3, ARL8B, ARPC4, ASNS, ATIC, ATP1A1, ATP1A2, ATP1B1, ATP2B1, ATP2B3, ATP2B4, ATP5F1B, ATP6AP2, ATRN, B2M, BAIAP2, BASP1, BCAM, BLMH, BLVRA, BSG, C3, CAB39, CAB39L, CAD, CALM1, CALML3, CALML5, CALR, CAND1, CAP1, CAPNS1, CAPZA1, CAPZB, CASP14, CAT, CAV1, CCN1, CCT2, CCT3, CCT4, CCT5, CCT6A, CCT7, CCT8, CD109, CD151, CD276, CD44, CD46, CD47, CD55, CD59, CD63, CD70, CD81, CD82, CD9, CD99, CDC42, CDCP1, CFB, CFI, CFL1, CFL2, CHMP1A, CHMP2A, CHMP4B, CHMP5, CHMP6, CIB1, CKB, CLDN1, CLDN3, CLDN4, CLEC11A, CLIC1, CLIC4, CLSTN1, CLTC, CLU, CMTM6, CNP, COL18A1, COL1A1, COL3A1, COL6A1, COL6A3, COPB1, CPB2, CPNE1, CPNE3, CPNE5, CPNE8, CRABP2, CRIP1, CRYAB, CSE1L, CSF1, CSTA, CTBP2, CTSA, CTSB, CTSD, CXADR, CYFIP1, CYRIB, DAG1, DBF4B, DCD, DDAH1, DDAH2, DDT, DIP2B, DIP2C, DKK1, DNAJA1, DNAJA2, DNASE1L1, DNPEP, DSC1, DSG1, DSP, DSTN, ECE1, ECH1, EEA1, EEF1A1, EEF1A2, EEF1G, EEF2, EGFR, EHD1, EHD4, EIF3CL, EIF4A2, EIF5A, EIF6, ELMO1, ENO1, ENO3, EPB41L2, EPCAM, EPHA2, EPHB2, ESD, EZR, F11R, FAM234A, FASN, FAT1, FAT2, FAT4, FBLN1, FKBP1A, FKBP4, FLG, FLG2, FLNA, FLOT1, FLOT2, FN1, FSCN1, FTH1, FTL, G6PD, GANAB, GAPDH, GDI1, GDI2, GGH, GLG1, GLO1, GLUD1, GNA11, GNA13, GNAI2, GNAI3, GNAL, GNAS, GNB1, GNB2, GNB4, GNG12, GNG5, GNPDA1, GOLGA7, GPI, GPRC5A, GPRC5C, GSN, GSTM2, GSTM3, GSTO1, GSTP1, H1-2, H1-5, H2AC13, H2AC8, H2AJ, H2AZ2, H2BC21, H2BC5, H3C14, H4C16, HAPLN3, HBA1, HBB, HEG1, HEXB, HLA-A, HLA-B, HLA-C, HMGA1, HNRNPA2B1, HNRNPK, HNRNPU, HP, HPCA, HPCAL1, HPRT1, HPX, HRAS, HRNR, HSP90AA1, HSP90AB1, HSP90B1, HSPA1A, HSPA4, HSPA5, HSPA8, HSPB1, HSPD1, HSPG2, ICAM1, IFITM3, IGF2R, IGSF8, IPO5, IPO7, IQGAP1, ITGA2, ITGA3, ITGA5, ITGA6, ITGAV, ITGB1, ITGB3, ITGB5, JUP, KIF23, KPNB1, KPRP, KRAS, L1CAM, LACRT, LAMA4, LAMA5, LAMB1, LAMB2, LAMC1, LAMP1, LAMP2, LAP3, LCN1, LDHA, LDHB, LDLR, LGALS1, LGALS3BP, LGALS7, LIN7C, LNPEP, LOXL2, LRP4, LRP6, LRRC57, LSR, LTF, LXN, LYZ, MARCKS, MARCKSL1, MCAM, MDH1, MDH2, ME1, MEGF8, MFGE8, MIF, MITD1, MMP2, MPZL1, MRC2, MSN, MVP, MYADM, MYH10, MYH9, MYL12B, MYL6B, MYO1C, MYOF, NAGLU, NAPA, NCSTN, NECTIN2, NIBAN2, NID1, NME1, NPEPPS, NPM1, NPTN, NRAS, NRP1, NT5E, NUCLEOLIN, OFD1, OLA1, OSTF1, P3H1, P4HB, PACSIN3, PAFAH1B2, PAICS, PARK7, PARP1, PCBP2, PDCD10, PDCD6, PDCD6IP, PDIA3, PEBP1, PEF1, PFAS, PFN1, PFN2, PGD, PGK1, PGLYRP2, PHGDH, PI4KA, PIK3R1, PIP, PKM, PLEKHB2, PLP2, PLSCR1, PLSCR3, PLXNA1, PLXNB2, PLXND1, POTEE, POTEF, PPA1, PPIA, PPIB, PPP1CA, PPP1CC, PPP2R1A, PRC1, PRCP, PRDX1, PRDX2, PRDX4, PRDX5, PRDX6, PRMT1, PROCR, PRR4, PRSS23, PSAP, PSMA1, PSMA2, PSMA3, PSMA4, PSMA5, PSMA6, PSMA7, PSMB1, PSMB2, PSMB3, PSMB4, PSMB5, PSMB6, PSMB7, PSMB9, PSMD11, PSMD3, PTBP1, PTGES3, PTK7, PTP4A2, PTPRA, PTPRJ, PTPRK, PTX3, PYGB, QSOX1, RAB10, RAB11A, RAB11B, RAB13, RAB14, RAB18, RAB1A, RAB1B, RAB21, RAB22A, RAB23, RAB27B, RAB2A, RAB31, RAB34, RAB35, RAB5A, RAB5B, RAB5C, RAB6B, RAB7A, RAB8A, RAC1, RACK1, RALA, RALB, RAP1A, RAP1B, RAP2A, RAP2B, RAP2C, RDX, RHEB, RHOA, RHOC, RHOG, RNH1, RP2, RPL10A, RPL11, RPL12, RPL23, RPL27, RPL27A, RPL35A, RPLP0, RPLP1, RPS10, RPS13, RPS14, RPS16, RPS18, RPS19, RPS20, RPS25, RPS27A, RPS29, RPS3, RPS3A, RPS4X, RPS5, RRAS, RRAS2, RTN3, RTN4, RUVBL1, RUVBL2, S100A10, S100A11, S100A4, S100A6, S100A8, S100A9, SAA4, SBSN, SCAMP3, SCARB1, SCRIB, SDC1, SDC4, SDCBP, SDK1, SEC61A1, SERINC1, SERINC5, SERPINB12, SERPINB4, SERPINE1, SERPINF1, SFRP1, SFT2D2, SH3BGRL3, SHBG, SLC12A7, SLC16A1, SLC16A3, SLC1A5, SLC29A1, SLC2A1, SLC38A1, SLC38A2, SLC44A1, SLC7A5, SNAP23, SNTB2, SOD1, SOD3, SORL1, SRI, SSBP1, STC2, STK25, STOM, STX12, STX2, STX4, STX7, STXBP3, SUB1, SUSD2, SYNE1, SYNGR2, TAGLN2, TALDO1, TBCA, TCP1, TFPI, TFRC, TGFBI, TGM3, THBS1, TIMP1, TIMP2, TKT, TLN1, TM4SF1, TMBIM1, TOLLIP, TPBG, TPI1, TPM1, TRIM23, TSG101, TSN, TSPAN15, TSPAN4, TSPAN6, TTLL3, TTN, TTYH3, TUBA1B, TUBA1C, TUBB, TUBB2A, TWF2, TXN, TXNDC17, TXNRD1, UBA1, UBE2D2, UBE2N, UBE2V1, UGP2, VAMP3, VAMP7, VAMP8, VAT1, VCAN, VCL, VCP, VIM, VPS13D, VPS28, VPS37B, VPS4B, VTN, VWA1, WDR1, YES1, YWHAB, YWHAE, YWHAG, YWHAH, YWHAQ, YWHAZ
